Source: Rummagene, which extracts columns of genes from supplementary tables. Genes are given as human symbols even where the study used another organism, and not in the table's order.

Genes (7): IFNB1 TLR7 IFNG IL2 IL6 GAPDH IL1B
Column: 1743-422X-10-94.pdf-24-RNA_target; 1743-422X-10-94.nxml--RNA_target
Caption: qRT-PCR targeting select duck immune genes was performed on the splenic RNA samples (Table **4**)  Real-time quantitative RT-PCR primersIFNAIFNBIFNGIL1BIL2IL6MHCIMHCIITLR7GAPDH

Paper: PMC3617995
